Gene lists read by software from the paper's tables and supplementary files (Rummagene). Names were converted to human gene symbols, whatever the organism studied; row order is not kept.

Genes (6): LIPG APOA5 CETP LIPC ABCA1 LPL
Column: nutrients-17-00778.nxml-Table_2-Nearby_Gene; nutrients-17-00778.nxml-Table_3-Mapped_Gene

Paper: PMC11902253
